Source: Rummagene, which extracts columns of genes from supplementary tables. Genes are given as human symbols even where the study used another organism, and not in the table's order.

Genes (29): ALOX5AP, ASNS, CCDC69, CD79B, H2AC8, H2BC12, H2BC12L, HLA-A, HMGB1, HPS4, HSPH1, IGLL1, MAMLD1, MYC, MYL6, NREP, POMP, RGCC, RPS7, SAP18, SSX1, SSX2, SSX4, TCL1A, TKT, TMEM45A, TOP2B, VDAC1, ZFP57
Column: oncotarget-07-63950-s002.docx-0-Description
Caption: the increased expression of activating transcription factor 5 (ATF5) at the gene transcription level (**Supplementary Table S1**)

Paper: PMC5325416
